Paper: PMC9675869
Gene lists read by software from the paper's tables and supplementary files (Rummagene). Names were converted to human gene symbols, whatever the organism studied; row order is not kept.

Column: CCR3-10-e6535-s001.xlsx-Table_1-OMIM_Gene
Caption: at 7q31.2‐q31.33 (arr[hg19] 7q31.2‐q31.33 (114,888,786‐124,720,929)x1), including 75 total genes and 32 OMIM genes (Table **S1**)  Table S1  Click here for additional data file
Genes (32): CAV1, WNT2, MET, CAV2, TFEC, LSM8, NDUFA5, ASZ1, KCND2, PTPRZ1, ST7, HYAL4, ING3, WNT16, FEZF1, ASB15, ANKRD7, CFTR, TAS2R16, POT1, GPR37, SLC13A1, SPAM1, WASL, AASS, FAM3C, CTTNBP2, TES, CADPS2, TSPAN12, CAPZA2, LMOD2
